Gene lists read by software from the paper's tables and supplementary files (Rummagene). Names were converted to human gene symbols, whatever the organism studied; row order is not kept.

Genes (22): ANOS1, APTX, ATP8A2, CCDC22, CDSN, COL2A1, CRYAB, DLG3, DOK7, GON4L, HCCS, HERC2, LAMA2, MYO15A, NSUN2, OPTC, RANBP2, RPL5, SBF1, SPG11, TNK2, WNT5A
Column: MGG3-7-e825-s001.docx-3-Gene
Caption: interpretation was performed according to ACMG guidelines with a very strong evidence of pathogenicity (PV**S1**)  Click here for additional data file

Paper: PMC6687638
